Paper: PMC7496525
Source: Rummagene, which extracts columns of genes from supplementary tables. Genes are given as human symbols even where the study used another organism, and not in the table's order.

Column: MDS-35-1346-s006.xlsx-Supplementary_table_2-Unnamed_4
Caption: spatial connections were identified from previously generated Hi‐C libraries of various origins (Supplementary Table **1**)  Supplementary Table 1 Hi‐C datasets used in this studySupplementary Table 2 Tissue‐specific results from CoDeS3D significant (p < 1x10‐6) results from the GBA gene locusSupplementary Table 3 Haploreg v4.1 analysis of rsID, including proteins bound, motifs changed, promoter and enhancer histone marksSupplementary Table 4 Literature review of the eGenes, expression in brain (GTEx V7, 03/03/2019), and their main features as related to PDSupplementary Table 5 Pathway analysis (KEGG), druggability analysis (DGIdb) and protein classification (Protein Atlas) of eGenesSupplementary Table 6 The 55 Haplotype genotypesSupplementary Table 7 Haplotype group designations by patient IDSupplementary Table 8 Haplotype Groups and Phenotype dataSupplementary Table 9 Genome‐wide significant (p < 1x10‐6) associations with GBA in substantia nigra and cortex, and associated histone marks and motifsSupplementary Table 10 Genome‐wide significant loci which associate to GBA regulation in substantia nigra and cortex are themselves regulatory of many other genes in a tissue‐specific mannerSupplementary Table 11 Alpha‐synuclein aggregates/pathology as observed in five tissues  Click here for additional data file
Genes (133): ABCG1, ABHD3, ABR, ADAM15, AGAP1, AGPS, AOPEP, ASH1L, ATRNL1, BBS9, C1orf21, C1orf56, CACNA1E, CASZ1, CD84, CLASP2, CLIC4, COL4A6, COP1, CYB5D2, CYTH3, DAP3, DCAF6, DCST1, DCST2, DDAH1, DGKD, DHDDS, DISC1, DNAJC6, DPM3, EFNA1, EFNA3, ELAPOR1, ENAH, ENTREP3, EPS15, ETNK2, FAAP20, FAM168A, FAR1, FDPS, GBA1, GLCE, GM2A, GPC5, GREB1L, H6PD, HAX1, HCN3, HMCN1, HMGCL, IQCE, IQCH, JAK1, KCNA2, KCNN3, LAMTOR2, LARGE1, LASP1, LGR6, LPAR5, MARCHF1, MCU, METTL13, MMACHC, MRTFA, MSI2, MSTO1, MTX1, MUC1, NAXE, NCOA2, NF1, NOPCHAP1, OBSCN, OSBPL9, OTUD3, OTUD7B, PHF12, PI4KB, PIP4K2B, PKLR, PLEKHO1, POU6F2, PPP1R12B, PRDM16, PRKG1, PRPF3, PTCHD4, PTPN13, PTPRD, PTPRJ, PYGO2, RANBP3, RAPGEF5, RASAL2, RIT1, RPRD2, RUSC1, S100A1, S100A6, SCAMP3, SHE, SLC16A2, SLC24A3, SLC50A1, SLC60A1, SNAP91, SPECC1, SPRN, SRGAP2B, SSBP3, SSR2, ST6GALNAC3, SYT11, TAGLN2, TENM2, THBS3, TOR1AIP1, TP73, UBQLN4, USP31, VAV2, WASF2, YY1AP1, ZBTB7B, ZC3H13, ZC3H7B, ZDHHC13, ZNF148, ZNF341, ZNF385C

Column: MDS-35-1346-s006.xlsx-Supplementary_table_4-Supplementary_Table_4_Literature_review_of_the_eGenes_expression_in_brain_GTEx_V7_03_03_2019_and_their_main_features_as_related_to_PD
Genes (32): ADAM15, AGAP1, ASH1L, DAP3, DDAH1, DGKD, DISC1, DNAJC6, EFNA1, EFNA3, ELFN2, EPS15, GBA1, HCN3, JAK1, KCNN3, LPAR5, MCU, MSTO1, MUC1, NF1, OTUD7B, POU6F2, PRDM16, PTPRD, RIT1, S100A6, SCAMP3, SYT11, TENM2, TP73, ZBTB7B

Column: MDS-35-1346-s006.xlsx-Supplementary_table_5-Supplementary_Table_5_Pathway_analysis_iPathway_KEGG_and_druggability_analysis_DGIdb_of_eGenes
Genes (130): ABCG1, ABHD3, ABR, ADAM15, AGAP1, AGPS, AOPEP, ASH1L, ATRNL1, BBS9, C1orf21, C1orf56, CACNA1E, CASZ1, CD84, CLASP2, CLIC4, COL4A6, COP1, CYB5D2, CYTH3, DAP3, DCAF6, DCST1, DCST2, DDAH1, DGKD, DHDDS, DISC1, DNAJC6, DPM3, EFNA1, EFNA3, ELAPOR1, ELFN2, ENAH, ENTREP3, EPS15, ETNK2, FAAP20, FAR1, FDPS, GBA1, GLCE, GM2A, GREB1L, H6PD, HAX1, HCN3, HMCN1, HMGCL, IQCE, IQCH, JAK1, KCNA2, KCNN3, LAMTOR2, LARGE1, LASP1, LGR6, LPAR5, MARCHF1, MCU, METTL13, MMACHC, MRTFA, MSI2, MSTO1, MTX1, MUC1, NAXE, NCOA2, NF1, NOPCHAP1, OBSCN, OSBPL9, OTUD3, OTUD7B, PHF12, PI4KB, PIP4K2B, PKLR, PLEKHO1, POU6F2, PPP1R12B, PRDM16, PRKG1, PRPF3, PTCHD4, PTPN13, PTPRD, PTPRJ, PYGO2, RANBP3, RAPGEF5, RASAL2, RIT1, RPRD2, RUSC1, SCAMP3, SHE, SLC16A2, SLC24A3, SLC5A1, SLC60A1, SNAP91, SPAG1, SPECC1, SPRN, SRGAP2B, SSBP3, SSR2, ST6GALNAC3, SYT11, TAGLN2, TENM2, THBS3, TP73, UBQLN4, USP31, VAV2, WASF2, YY1AP1, ZBTB7B, ZC3H13, ZC3H7B, ZDHHC13, ZNF148, ZNF341, ZNF385C
